Paper: PMC11041721
Gene lists read by software from the paper's tables and supplementary files (Rummagene). Names were converted to human gene symbols, whatever the organism studied; row order is not kept.

Column: 44161_2023_Article_346.nxml-Table_1-Gene; 44161_2023_346_MOESM3_ESM.xlsx-S7-Unnamed_2; 44161_2023_346_MOESM3_ESM.xlsx-S8-Unnamed_2
Genes (18): PPP1R13L, JPH2, NRAP, ALPK3, BAG5, FBXO32, LMOD2, MYZAP, RPL3L, PLEKHM2, PPA2, FLII, LEMD2, KLHL24, CAP2, LDB3, SLC30A5, TRIM63

Column: 44161_2023_Article_346.nxml-Extended_Data_Table_2-Gene
Genes (12): RHBDF1, SLC6A6, BICD2, TAF1A, AASDH, ACACB, SOD2, CASZ1, KIF20A, GATAD1, ULK1, PHACTR2
